Paper: PMC8144839
Gene lists read by software from the paper's tables and supplementary files (Rummagene). Names were converted to human gene symbols, whatever the organism studied; row order is not kept.

Column: JEV2-10-e12109-s006.xlsx-Sheet1-Unnamed_2
Caption: (Chen et al., 2010), the details of which have been listed in Supplementary table **5**  Supporting information  Click here for additional data file
Genes (9): BAX, EIF3F, EIF3K, GSN, MAP4K4, OXSR1, PKM, RTN4, STAT1

Column: JEV2-10-e12109-s005.xlsx-Sheet1-Unnamed_2
Caption: et al., 2015, cAMP‐dependent protein kinase type II‐alpha regulatory subunit (PRKAR2A) (Kong et al., 201**6**)  Supporting information  Click here for additional data file
Genes (8): CRYAB, NT5E, PRDX6, PRKAR2A, RACK1, SLC16A1, SOD1, VASP
